Source: Rummagene, which extracts columns of genes from supplementary tables. Genes are given as human symbols even where the study used another organism, and not in the table's order.

Genes (318): ACP3, ADAM19, ADAM8, ADAMTS5, ADGRA2, AHR, AIM2, AKIRIN1, ALPL, ANKRD13A, ANXA1, AP5B1, APLP2, APOA2, APOBEC3C, ARAP2, ARHGAP19, ARHGEF6, ARID3B, ARRDC3, ASAP2, BACH1, BANK1, BCL11B, BCLAF1, BCR, BIN2, BST1, C16orf54, C18orf32, C2, C5AR1, CACNA2D4, CAPN2, CAST, CCDC149, CCNI, CCNY, CD302, CD38, CD3E, CD4, CD93, CDA, CDC42SE1, CEP85L, CHIC2, CHN2, CIDEB, CMIP, CMTM6, CNIH1, CPEB3, CPQ, CPVL, CSGALNACT2, CSRNP1, CTSS, CYB5R4, CYFIP2, CYRIB, CYSLTR2, DAP, DDX21, DDX3X, DEK, DENND5A, DGKG, DIAPH2, DNASE1L1, DUSP1, DYM, EAF1, ECE1, EEF2, EGLN1, EGR1, EIF2A, EIF2AK2, EIF4B, EIF4E3, ELAPOR1, ELF1, ELK3, ELOVL5, EMB, ENTPD1, EPC2, ETS1, EVI2B, F5, FAM117A, FAM53C, FBN2, FCN1, FGD2, FLOT2, FLT3, FNBP1, FOS, FOSB, FOXN2, FRMD3, FXYD6, GAB2, GAS7, GLTP, GNG2, GOLM2, GPR160, GRAP2, GUCY2C, HACD4, HIPK1, HLA-C, HOXA10, HPSE, ICAM3, IDS, IKZF1, IL27, IRAG1, ITGA4, ITGAM, ITGB2, ITK, ITPRIP, JUNB, KAT2B, KAT7, KBTBD4, KDM1B, KIAA1191, KIF26B, KLF10, KLF4, KLF6, KSR1, LCK, LCP1, LEF1, LILRA1, LIPN, LMTK2, LOXHD1, LRRC4, LRRK2, LSM12, LTBP1, LY75, LY9, LYN, LYPLA1, MALT1, MAP4K4, MAPRE1, MARCHF8, MBD2, MBNL3, MCL1, MCTP1, MED13L, METTL9, MFAP3L, MGRN1, MICAL2, MLXIP, MOB1A, MPEG1, MPP7, MSL1, MSN, MTARC1, MYADM, MYH9, MYLIP, MYO5A, NAMPT, NAV3, NCOA2, NCOR2, NDE1, NEDD9, NID1, NIPAL2, NLRC5, NNAT, NOA1, NR4A2, NSD3, NXPE3, OAT, OTUD4, PABPC1, PACS1, PATL1, PBX2, PDZD8, PELI1, PF4, PGAM1, PGK1, PIGA, PIP5K1B, PLBD1, PLCL2, PLD4, PLSCR3, PNPLA8, POLR2M, PPP1R15A, PPP1R15B, PPP1R2, PPP4R2, PPT1, PPTC7, PRAME, PRF1, PRKAR2A, PRKAR2B, PRKCE, PTDSS1, PTGER2, QPCT, RAB11FIP1, RAB43, RALGPS2, RAPGEF2, RASSF5, RCSD1, REL, RELA, RELL1, RETREG1, RFLNB, RFX2, RGS18, RHOF, RIOK3, RNF139, RNF38, RPH3A, RXFP2, S100Z, S1PR3, SAPCD2, SCPEP1, SCRN1, SELENON, SELL, SELP, SEMA4D, SERPINB8, SEZ6L, SF3A1, SFT2D2, SIDT2, SIRPB1, SLC2A9, SLC44A2, SLK, SOS2, SPATA13, SPOCK3, SRSF5, STARD3NL, STK24, STS, STX11, SULT1B1, SUSD1, SYNE2, SYNE3, TAGAP, TAPBPL, TC2N, TCP11L2, TET3, TGFBR2, TICAM1, TICAM2, TKTL1, TMEM154, TMEM38A, TMX4, TNFAIP3, TNFSF12-TNFSF13, TOB1, TRAK1, TREM1, TREML2, TRERF1, TRIM46, TRIOBP, TSC22D2, TSPAN16, TSPYL1, TTC7A, TTC9, TUBB1, TWF1, USP35, VAMP3, VCAN, VNN2, XKR8, XXYLT1, ZBTB20, ZDHHC18, ZDHHC2, ZFAND3, ZNF106, ZNF185, ZNF207, ZNF385A, ZNF687, ZNF865, ZYX
Column: ncomms10767-s5.xls-A_UpAtT2InResponders-Supplementary_Data_file_4_Effect_of_time_on_gene_expression_List_of_differentially_expressed_genes_abs_log2FoldChange_1
Caption: Supplementary Data 4Effect of time on gene expression. List of differentially expressed genes (abs(log2FoldChange)>=1)

Genes (161): ABCD3, ACAT1, ADA, AKR1C3, ANKRD46, ARL2, ASB1, AVPI1, BCAR3, BET1, BYSL, C17orf75, C1QC, C1orf216, C9orf40, CATSPER2, CCDC127, CCL4, CCR5, CCRL2, CD22, CD276, CD72, CDC16, CEMP1, CIAO3, CKS2, CLIC2, CLN8, CMKLR1, COA3, COMMD3, COQ3, COXFA4L3, CTU1, CXCL3, CYP2S1, DAB2, DCSTAMP, DDX56, DLL1, DYNC2I2, EGR2, EIF5B, ELMO3, ENDOV, ERMARD, FASTKD4, FCRLA, FZD4, GDF15, GEMIN6, GSDME, H2AX, HMGCL, HRH1, HS3ST1, HSPB1, HTRA1, ID3, IL21R, INF2, ITPRIPL2, JCHAIN, KIFC3, LAT, LTK, LTO1, LYPLAL1, ME3, MED18, METTL1, MINPP1, MOCS3, MRPL27, MRPL46, MRTO4, MS4A4A, MT1G, MTERF3, MTLN, MTRFR, MYBL2, MZB1, NCOA5, NCS1, NOP16, NQO1, NR1H3, NUPR1, OSGIN1, OTOA, PALD1, PDK4, PLIN2, PLXNA1, PTGFRN, PTPRO, PTRH2, PUM3, PXDC1, RAB13, RARS1, RASAL1, RGL1, RHBDD3, RHPN1, RIOX1, RNASE1, RTL10, SDSL, SERPINE1, SHD, SIGLEC6, SLAMF9, SLC38A6, SLC41A2, SLC66A1, SOCS2, SOWAHC, SPAG16, SPRN, SQSTM1, SRPRB, ST18, STX4, TCL1A, TEFM, TFAP4, THOC3, TIMM21, TIMM8A, TIPE2, TM2D2, TMEM138, TMEM51, TNFRSF11A, TPM2, TPRA1, TPSAB1, TPSB2, TRAPPC6B, TRIP10, TRIP6, TRMT5, TTC8, UAP1L1, USP11, UST, VEGFB, VSIG4, VWCE, WDR75, WDR89, ZBTB3, ZC3HC1, ZNF260, ZNF444, ZNF555, ZNF57, ZNF785
Column: ncomms10767-s5.xls-B_-_Down_at_T2_-_Responders-Gene
Caption: Supplementary Data 4Effect of time on gene expression. List of differentially expressed genes (abs(log2FoldChange)>=1)

Genes (7): GRAMD2B, LAMP5, NIPAL2, RECQL4, SASH1, SEL1L3, SIGLEC6
Column: ncomms10767-s5.xls-C_-_Up_at_T2_Stable_disease-Gene
Caption: Supplementary Data 4Effect of time on gene expression. List of differentially expressed genes (abs(log2FoldChange)>=1)

Genes (49): ATF3, BAG4, BCL10, C11orf96, CCL3, CCL4, CCRL2, CHMP1B, COXFA4L3, CXCL2, CXCL8, DNAJB1, DUSP1, EREG, FOS, G0S2, GDF15, GPR183, GPR84, H3C4, HCAR2, HCAR3, HES1, HSPA1B, IER3, IL1B, JUN, MAFB, MED26, MID1IP1, NFKBIA, NIPAL4, OSM, PHLDA2, PLAUR, PLCL1, PLIN2, PPP1R15A, PTX3, RGS1, RGS2, SERTAD1, SGK1, SIAH1, SOCS3, TNF, TRIB1, ZFP36, ZNF830
Column: ncomms10767-s5.xls-D_-_Down_at_T2_Stable_Disease-Gene
Caption: Supplementary Data 4Effect of time on gene expression. List of differentially expressed genes (abs(log2FoldChange)>=1)

Genes (512): ABCC8, ABCC9, ACACA, ACTR10, ADAMTS2, ADCY10, ADGRF3, AHDC1, ALK, AMBRA1, ANKRD7, ANO2, ANO3, APOB, ARHGAP15, ARHGAP21, ARHGAP25, ARHGAP28, ARHGEF1, ARID2, ARVCF, ASAP1, ASXL1, ASXL2, ASXL3, ATP10B, ATP2C2, ATRX, B3GNT5, BCL11A, BCOR, BFSP2, BPIFB2, BRCC3, BRINP3, BRSK2, C17orf78, C3, C6, C6orf15, C7, CACNA1E, CALCR, CAMTA2, CAPRIN2, CARD11, CASZ1, CATSPERE, CBL, CC2D1B, CC2D2A, CCDC170, CCDC175, CCDC39, CCDC83, CCIN, CCND2, CDC73, CDCA2, CDH24, CDH7, CDHR1, CDK17, CEP15, CEP63, CEP97, CER1, CFAP126, CFAP52, CGAS, CHRM4, CHRM5, CHRND, CHST15, CIART, CIITA, CILP, CLCN4, CLCNKB, CLIC5, CLN3, CLTC, CLTRN, CNBD1, COG7, COL11A1, COL20A1, COL4A5, COX7B2, CPAP, CPXM2, CRHR1, CSMD1, CSMD2, CSNK1A1, CSNK1A1L, CSNK2B, CST5, CTCF, CTCFL, CTTNBP2, CTTNBP2NL, CUX1, CXCR2, CYP4F3, CYP7B1, DCDC1, DEFB113, DEFB115, DELE1, DHRS12, DISP3, DKK4, DLX5, DMRT3, DNAH7, DNMT3A, DOCK2, DOP1A, DPEP2, DQX1, DTX2, EBF3, EDN3, EIF4A1, EIF4G3, EIPR1, ELF1, ELFN2, EPAS1, EPHA8, EPN2, ERBB4, ERCC6, ESYT3, ETNK1, EXO1, EYA2, EZH2, FAM135B, FAN1, FASTKD5, FAT1, FBXO39, FDCSP, FDXACB1, FFAR4, FGF12, FHAD1, FIBIN, FLCN, FLRT2, FMN2, FRRS1, FSTL4, FTCD, FTMT, G6PC1, GATAD2B, GATD1, GGA1, GLB1L2, GLB1L3, GLI2, GLRA1, GNAS, GNB1, GNL2, GPNMB, GPR155, GPR179, GPR18, GPR25, GRIK1, GRIK2, GRM1, GRM7, GSDMA, GSPT1, GSTA1, HASPIN, HDAC9, HEATR4, HECW2, HEG1, HGS, HIF1A, HK2, HNRNPL, HTR1A, HTR1D, HTR2A, HTR4, HTRA1, HUNK, HUWE1, HYDIN, HYOU1, IDE, IDH2, IGSF21, IL1R1, IP6K3, IPO13, IQGAP1, IQGAP2, ISLR, ITGAD, ITGAL, ITIH5, ITPKC, JAK2, JAK3, JARID2, JPH3, KANK1, KANK3, KANK4, KANSL1L, KAT8, KAZN, KCNC2, KCNG3, KCNH7, KCNJ12, KCTD4, KDM6A, KHDC3L, KIAA0753, KIF17, KIF25, KIF2B, KIF6, KLB, KRAS, KRT31, KRT39, KRTAP10-5, KRTAP19-1, KRTAP26-1, LAMA3, LCA5, LCT, LEMD3, LMBRD1, LMNTD2, LRIG3, LRIT2, LRP1, LRRC24, LRRC37A3, LSAMP, LUC7L2, MACF1, MAGEL2, MAGI1, MAN2C1, MAP3K14, MARF1, MBD4, MBNL2, MCOLN1, MCPH1, MEST, MID2, MIER2, MIER3, MPP4, MRAP2, MRPS18B, MTREX, MTUS1, MUC16, MUC5B, MUC7, MYB, MYBPC3, MYH1, MYLK, MYO15A, MYO16, MYO1H, MYO3B, MYO5B, MYOF, MYOM1, N4BP2, NACAD, NAV3, NDFIP2, NDUFB5, NDUFB9, NF1, NFATC1, NGLY1, NIBAN3, NLRC4, NLRP10, NLRP5, NOM1, NOS1, NRAS, NRCAM, NT5C3A, NTAN1, NTMT2, NTRK2, NXF1, OPHN1, OPTC, OR10A5, OR10Q1, OR10X1, OR1J1, OR2T8, OR51A7, OR51V1, OR52L1, OR7A10, OR8A1, OR8D2, OR8S1, OTOA, OVCH1, OVCH2, PABPC4, PALLD, PALM2AKAP2, PANX3, PARVG, PAX7, PCDHA11, PCDHGA5, PCDHGA7, PCDHGA8, PCDHGC3, PCNX2, PDCD11, PDE12, PDPR, PDZD8, PDZRN3, PHF6, PHLDB2, PIGM, PIK3C2G, PKHD1, PKHD1L1, PKP3, PLCZ1, PLD5, PLEC, PLEKHS1, PLIN4, PNPLA6, POLR2A, POLRMT, PPARGC1B, PPIL6, PPM1D, PRAMEF1, PRICKLE3, PRKAA1, PRM2, PRPF40A, PRR14L, PRRC2B, PRRX2, PSAPL1, PSG11, PTCH2, PTPRT, PTPRZ1, PVR, PXDN, RAB11FIP1, RB1CC1, RBM6, RGS4, RIF1, RIT1, RNH1, ROBO2, RP1L1, RPL3L, RUNX1, RUNX1T1, RXFP2, RYR2, SACK1B, SAMHD1, SCN1B, SCN5A, SDK2, SDR42E1, SDSL, SEMA6B, SETBP1, SF3B1, SGCZ, SGPL1, SGSM2, SH2B3, SH3TC1, SIK1, SIN3A, SIPA1L2, SLC10A5, SLC17A8, SLC22A15, SLC22A2, SLC35A4, SLC6A19, SLC9C1, SLCO2A1, SLCO3A1, SLIT3, SLITRK4, SLITRK6, SMC1A, SMOC2, SMUG1, SNRNP200, SPECC1, SPEF2, SPEN, SPIDR, SPINK5, SPOCK1, SPTA1, SPTBN1, SRSF2, STEAP2, STK31, STK33, SVIL, SYNE1, SYNE3, SYNJ1, SYNPO, SYT10, SYTL1, SYTL2, TAS1R2, TBC1D9B, TBCC, TBX20, TCF4, TCN1, TCP11, TECTA, TEKT1, TET2, TET3, TFIP11, TG, TIAM2, TMEM132D, TMEM212, TMEM87B, TMPRSS13, TMPRSS2, TNFSF13B, TOB2, TONSL, TOPAZ1, TP53, TP63, TRAPPC6B, TRIM51, TRIM7, TRIP10, TRO, TRPC4, TRPM7, TRPM8, TTC13, TTN, TXNDC15, U2AF1, U2AF2, UBE2G1, UBQLNL, UGCG, UGT2B4, UNC5A, UNC5D, USP36, VDR, VPS13D, VPS4B, WDFY4, WFS1, WNK1, XKRX, YJU2B, ZBTB8B, ZFPM1, ZFR2, ZGRF1, ZNF277, ZNF436, ZNF467, ZNF554, ZNF566, ZNF655, ZNF667, ZNF813, ZNF814, ZRSR2, ZSCAN12, ZSCAN5B
Column: ncomms10767-s2.xls-Feuille1-Unnamed_17
Caption: Supplementary Data 1List of the 680 somatic mutations validated by re-sequencing

Genes (10): ASXL1, CBL, GABRB1, NHLRC2, NRAS, PDS5A, RHBDL3, SRSF2, TET2, ZFP36L2
Column: ncomms10767-s4.xls-A_Hotspots-Gene_refGene
Caption: Supplementary Data 3Somatic variants identified in hotspot (N=46), promoter (N=147) and enhancer (N=37) regions of the genome

Genes (94): ACSBG2, ADGRL2, AGER, AMPD2, ANKRD50, ANO4, APOF, AQP2, ARHGAP27, ARK2N, ARLN, ARPP21, BIRC2, C3orf80, CBL, CCAR2, CD1C, CD3E, CDA, CEP164, CLIP4, CNEP1R1, CPNE1, CUEDC2, CXADR, DAZL, EHBP1, EIF2D, EYS, FAM107A, FAM193A, FARSA, FAT4, FOXA2, FUT9, GIN1, GLB1L2, GP6, GPR12, GRK1, GRM5, GTPBP1, GTSF1, H4C3, HNRNPA1L2, IFT140, INPP5F, ITGAM, KBTBD12, KHDC3L, KLK13, KNOP1, KRTAP6-2, LIN28B, LRRTM1, MACROD2, MAFG, MRPL33, MYOG, NCK2, NECAP1, NOL4, NPC1, NUP188, NUTM2F, ODAD1, OLFML2B, OPN3, PLCD1, PNPLA5, PRAMEF1, PTMA, RAP1GAP, RCC2, RCOR1, REPS1, RUFY4, RYR3, SATB1, SGK2, SHCBP1, SLC12A6, SLC5A9, SPRR2F, SYNE2, TLL1, TMCC1, TRIQK, USF3, VWDE, WFIKKN2, WNT5A, ZNF613, ZNF786
Column: ncomms10767-s4.xls-B_Mutations_in_Promoters-Promoter; ncomms10767-s4.xls-All-Supplementary_Data_file_3_Somatic_variants_identified_in_hotspot_N_46_promoter_N_147_and_enhancer_N_37_regions_of_the_genome
Caption: Supplementary Data 3Somatic variants identified in hotspot (N=46), promoter (N=147) and enhancer (N=37) regions of the genome

Genes (97): ACSBG2, AMPD2, ANKRD50, ANO4, APOF, AQP2, ARHGAP27, ARK2N, ARLN, BIRC2, C2, C3orf80, CCAR2, CD1C, CD3E, CDA, CDH23, CEP164, CNEP1R1, CORIN, CTNNA2, CXADR, DAZL, DOLK, EIF2D, EIF4A1, EML4, ENOX1, EYS, FAM193A, FARSA, FAT4, FOXA2, FOXF2, GALNTL6, GIN1, GLB1L2, GP6, GRID1, GRK1, GRM5, GTPBP1, GTSF1, H4C3, HNRNPA1L2, IFT74, IGSF11, INPP5F, IQCK, ITGAM, KBTBD12, KCNK1, KHDC3L, KLK13, KRTAP6-2, MACROD2, MRPL33, MYOG, NCK2, NECAP1, NEFL, NOL4, NPC1, NTM, ODAD1, OVOL1, PBX2, PLCD1, PLCE1, POU2AF3, PRAMEF1, PTMA, RAP1GAP, RBM12, RCOR1, REPS1, ROR1, RYR3, SGK2, SHCBP1, SLC12A6, SLC25A30, SLC5A9, SMAD1, SPRR2F, SRSF2, SYNE2, TLL1, TMCC1, TMEM266, TONSL, TRIQK, USF3, VGLL1, VWDE, ZNF613, ZNF786
Column: ncomms10767-s4.xls-B_Mutations_in_Promoters-Gene_refGene
Caption: Supplementary Data 3Somatic variants identified in hotspot (N=46), promoter (N=147) and enhancer (N=37) regions of the genome

Genes (119): ACSBG2, AMPD2, ANKRD50, ANO4, APOF, AQP2, ARHGAP27, ARK2N, ARLN, ASXL1, BIRC2, C2, C3orf80, CBL, CCAR2, CD1C, CD3E, CDA, CDH23, CEP164, CNEP1R1, CORIN, CTNNA2, CXADR, DAZL, DOCK10, DOLK, EIF2D, EIF4A1, EML4, ENOX1, EYS, FAM193A, FARSA, FAT4, FOXA2, FOXF2, GABRB1, GALNTL6, GIN1, GLB1L2, GP6, GRID1, GRK1, GRM5, GTPBP1, GTSF1, H4C3, HNRNPA1L2, IFT74, IGF1R, IGSF11, INPP5F, IQCK, ITGAM, KBTBD12, KCNK1, KHDC3L, KLHL29, KLK13, KRTAP6-2, MACROD2, MRPL33, MYOG, NCK2, NECAP1, NEFL, NHLRC2, NKIRAS1, NOL4, NPC1, NRAS, NTM, ODAD1, OVOL1, PAX5, PBX2, PDS5A, PLCD1, PLCE1, POU2AF3, PPCDC, PRAMEF1, PRKG1, PTMA, RAP1GAP, RBM12, RCOR1, REPS1, RHBDL3, RHEX, ROR1, ROR2, RYR3, SGK2, SHCBP1, SLC12A6, SLC25A30, SLC2A14, SLC5A9, SMAD1, SPRR2F, SRSF2, SYNE2, TBC1D10A, TET2, TLL1, TMCC1, TMEM266, TONSL, TRERF1, TRIQK, USF3, VGLL1, VPS13D, VWDE, ZFP36L2, ZNF613, ZNF786
Column: ncomms10767-s4.xls-All-Unnamed_24
Caption: Supplementary Data 3Somatic variants identified in hotspot (N=46), promoter (N=147) and enhancer (N=37) regions of the genome

Paper: PMC4770084
